Paper: PMC12352584
Gene lists read by software from the paper's tables and supplementary files (Rummagene). Names were converted to human gene symbols, whatever the organism studied; row order is not kept.

Column: research.0608.f1.docx-1-Atom_1
Genes (10): CDK5RAP1 CKLF CNOT11 MIEN1 NUCLEOLIN POLR3E POLR3F POLR3G POLR3H TBL1XR1
